Gene lists read by software from the paper's tables and supplementary files (Rummagene). Names were converted to human gene symbols, whatever the organism studied; row order is not kept.

Genes (374): TTC14, AIFM1, RPS9, MRPS26, ZSWIM9, SNX24, RPS16, PRDX6, GAL3ST2, ACTG1, DDX3X, DCD, RPS2, TUBB, MAP3K2, ADAMTS9, TNFRSF11A, PDE4DIP, RPL14, MT1M, SLC3A2, NAV3, EEF1D, JAK1, PRR5, HRG, HNRNPA2B1, RPS8, CHPF, RPS3A, PCMT1, EEF1E1, ANXA5, RPA1, TUBA1C, H1-0, NQO1, TIPIN, LRPPRC, NEO1, AHSG, DSP, RPL31, RPL21, DHRS2, ATP5F1A, H1-10, NBPF3, EIF4A2, CPXM2, PABPC1, PLPP6, GSDMA, HACL2, ACTN1, RPLP0, DRC7, XRCC5, TRIM21, C4A, GDI2, PSMC5, RPL32, RPL3, PDHB, SERPINB3, FGA, ATAD3A, EFCAB5, ALDH16A1, RPS23, S100A7, HSP90AA1, CEP250, RPS3, ENO1, EPSTI1, TXN, ART4, AKNA, UGT2B15, ZNF184, JUP, WDHD1, GLUL, PDLIM1, CSNK1A1, RPL23A, CFLAR, MTHFD1, DLST, NR5A1, RPL18A, UACA, DOCK8, S100A8, ILK, RAN, CACNA1E, LGALS7, NCCRP1, RAB6B, ACTBL2, OTUD7A, ADAMTS1, FARSA, ADGRG4, RPL13, SLC25A5, CS, CFL1, SV2A, TPI1, PDIA6, ADD2, GPAT3, ATP10B, HNRNPM, RPL7, DEMA1, SFPQ, RPS14, GLG1, SERPINH1, HBG2, FBXO22, H2BC1, RPL9, RPL26, POF1B, LOXHD1, YWHAZ, PHB2, ABCC10, GRM1, CLTC, FARSB, OSTC, CSNK1E, DGKZ, NDUFA9, GFPT2, CAD, P4HB, TMEM33, GM2A, AGPAT5, VILL, MB21D2, RPL10, PRKAR2A, AKAP9, GRIP2, RACK1, SERBP1, HSPA6, RPL11, PFN1, RPS28, KIF5B, FLG, DERA, YWHAQ, MIF, RAE1, UGDH, LUC7L, ARF4, KLK13, RPS29, FASN, RPL24, H1-2, ZBTB49, CFAP70, MAB21L4, TCN2, LMNA, CTSD, VTA1, HNRNPU, CCT3, H3-3B, HSPA1B, AKR1C1, RPS4X, UBE2V1, NAA50, CCDC180, RPL35, ARHGEF9, DARS1, COQ10B, IDH1, RPS15A, FBXO45, GTF2I, RPS18, FOS, COPS3, MAP3K15, HSPD1, H2BC15, PRDX1, TMX2, MRPS14, HOOK2, RAB3GAP1, MEPE, PPP1R12A, RPS5, HBB, C3, RPL6, HSP90AB1, TUFM, ACTB, GAPVD1, FABP5, RPL7A, TNRC6A, CCT2, CBX1, AGBL1, P3H2, DSG1, RPLP1, R3HDM2, IMPDH2, RPL27, RPL15, PHGDH, SULT1A4, ACTA1, PIP4K2B, RPS20, RPS24, CCHCR1, PPIB, PDIA4, S100A14, SPRR1B, ARSG, SCARB1, RPSA, SPRR2D, TBC1D10C, XRCC6, NMT1, SHMT1, IGF2BP1, ERCC6, RPS11, PDC, PAICS, SYNE3, PRDX3, RPL12, MYCBP2, ALDOA, G3BP1, CALR, TXNDC5, UBB, SDK2, PIP, AJAP1, KCNIP2, LDHA, RPS13, SOAT1, DSC1, RPL22, RPL8, RPS10, AHNAK, SIPA1, S100A9, RPL19, ILF2, RPL29, FN1, RPL34, NLK, SPRYD3, HNRNPA1, KIF14, ALKBH2, FAAP20, EIF5A2, GRN, SFN, ABCE1, PKM, SEPTIN6, HSPA9, RAB5C, IVL, NUCLEOLIN, SPRR2E, HSPA5, FLG2, PRDX2, CAPZA2, TGM3, SCN8A, MMRN2, CAPZB, ARG1, NPM3, CASP14, LRRC53, RPL18, RPL23, TRPM8, PGGT1B, TBK1, ATP13A1, HDGFL1, ANXA2, DNAJB1, KPLCE, RHPN2, MRPS6, NPM1, DDX5, HDLBP, RPL28, CAPRIN1, PCBP1, GLUD1, DMD, RPL13A, ATP5F1B, ALB, PON1, GAPDH, RPL38, RPL27A, PGK1, SERPINB4, PYCR1, HSPE1, TPR, RPL4, TUBB4B, ULK3, HSD17B4, SERPINB6, CNNM2, PDIA3, PLD3, PCM1, H4C1, TRIM33, HSPA8, PPIA, BLMH, S100A11, RPL17, HRNR, HNRNPH1, HSPB1, FUS, SLC16A12, BPTF, MADD, CCT4, ETAA1, RPS25, RNASE7, RPL10A, ALDH1A1, RPS19
Column: 18_2023_4820_MOESM1_ESM.docx-0-Gene_name
Caption: Supplementary file1 (DOCX 813 KB)

Paper: PMC10229743
